Source: Rummagene, which extracts columns of genes from supplementary tables. Genes are given as human symbols even where the study used another organism, and not in the table's order.

Genes (10): ATP5PF F10 F11 F12 F2 F3 F5 F7 F8 F9
Column: main.nxml--Fragment
Caption: phage titers varying between 103 and 105 pfu/ml was obtained for various fragments, respectively (**Table 1**)  Comparison of reactivity of different fragments of the SARS-CoV spike proteinF1F2F3F4F5F6F7F8F9F10F11F12F13F14

Paper: PMC10750099
